Paper: PMC10562452
Source: Rummagene, which extracts columns of genes from supplementary tables. Genes are given as human symbols even where the study used another organism, and not in the table's order.

Column: 41598_2023_44125_MOESM6_ESM.xlsx-Sheet1-Ortholog_proteins_in_amniotic_fluid_and_association_with_gestational_age_in_days
Caption: species, 70 overlapped including several complement component proteins, glycoproteins, and growth factor proteins (Table **S2**)  Supplementary Table 2
Genes (70): TGFBI, A1BG, HSPG2, FGG, CALR, HRG, KNG1, C8B, GSN, SERPINE2, AHNAK, C7, TF, CFB, C3, CLU, SERPINA7, HPX, MSLN, APOA1, C5, COL6A3, SERPINF1, EFEMP1, IGFBP2, SERPINF2, RBP4, THBS1, FGB, B2M, SERPINC1, QSOX1, AZGP1, AHSG, CST6, IGFBP7, AGT, SERPIND1, APOH, POSTN, C9, PTGDS, COL1A2, SERPING1, ITIH4, IGFBP1, SPRR3, FGA, AOC1, LUM, ORM1, PLG, IGFBP3, AMBP, SPARC, SERPINA3, IGFBP4, ECM1, AFM, COL5A1, MMP2, CP, TTR, CST3, COL3A1, FLT1, COL1A1, FN1, AFP, FBLN1
